Paper: PMC8832145
Gene lists read by software from the paper's tables and supplementary files (Rummagene). Names were converted to human gene symbols, whatever the organism studied; row order is not kept.

Column: Datasheet1.DOCX-3-Gene
Caption: Click here for additional data file
Genes (5): SSTR1, GAPDH, FGF17, SCTR, PRKCG

Column: Datasheet1.DOCX-5-Characteristics
Caption: Click here for additional data file
Genes (13): FLT1, PRKCG, FGF17, CETP, NR6A1, CXCR3, BMP6, PTPN11, SCTR, BMP5, TGFB2, SSTR1, ESR2
